Paper: PMC11412914
Source: Rummagene, which extracts columns of genes from supplementary tables. Genes are given as human symbols even where the study used another organism, and not in the table's order.

Column: JCMM-28-e70079-s004.xlsx-Down-regulated-Unnamed_0
Genes (378): A2ML1, AASS, ACSM3, ADAMTS9, AFP, AKR1B1, AKR1B10, AKR1B15, AKR1C3, AKT3, ALDH2, AMPH, ANG, ANKRD35, ANXA5, AP3B2, AQP5, ARHGAP20, ARHGAP31, ARHGEF40, ARID5B, ARL13B, ARL9, ARMCX1, ARMCX2, ASAP1, ASB15, ASPA, ATOH7, AURKB, AWAT2, AXIN2, AZIN2, B3GALT1, BATF, BCL2L10, BEND6, BEX5, BHLHE22, BIN2, BMAL1, C11orf91, C11orf97, C1R, C1S, C3, C9orf152, C9orf43, CA12, CA2, CABP7, CACNA1E, CACNA2D1, CADM3, CADPS, CALHM6, CAMK2N2, CAV1, CAV2, CAV3, CCDC3, CCNO, CD83, CDH13, CDK14, CDSN, CEACAM3, CEACAM6, CERS4, CES1, CH25H, CHST14, CIBAR1, CITED1, CITED2, CLEC2B, CLGN, CLIC6, COL18A1, COL9A3, COLEC12, CPQ, CREB5, CRYM, CXCL1, CXCL10, CXCL9, CYBB, CYP1B1, CYP24A1, CYP27A1, CYP2S1, DACT2, DCLK1, DCN, DDX25, DENND5B, DHRS9, DIRAS2, DLGAP2, DNER, DPP10, DPY19L1, DPYSL2, DRAM1, DUSP10, DYRK3, ECRG4, EDN2, EFHD1, EID2B, EMX2, FABP4, FAM107A, FAM110B, FAM149A, FAM163A, FAM177B, FBXL13, FCER1A, FETUB, FGFBP3, FKBP7, FMO1, FMO2, FPR1, FST, G0S2, GALNT14, GAS2, GATA3, GBP1, GINS2, GLYAT, GMPR, GNB4, GNG11, GNGT1, GPC4, GPHA2, GPHB5, GPR137C, GPR173, GPRC5A, GRB10, GULP1, HACD4, HAS3, HCLS1, HGD, HHIPL2, HIPK4, HLA-DPB1, HLA-DQA1, HLA-DQA2, HPGD, HSD17B11, HSD17B2, HSD17B6, IFITM2, IFITM3, IGFBP3, IGSF21, IGSF9B, IL10RA, IL1R2, IQCJ-SCHIP1, IRS1, IRS2, IRX2, IRX3, IRX5, ISM1, ITGB8, JAM3, JAZF1, KCNIP3, KCNMB4, KCNV1, KDELR3, KHDRBS3, KIF3C, KLF15, KLHL30, KLK5, KRT14, KRT17, KRT2, KRT4, KRTAP5-7, LAMB3, LARP6, LBH, LCN2, LEF1, LGR6, LIPJ, LMCD1, LPIN2, LRRC3B, LRRC73, LST1, LUM, LURAP1, LYPD1, MAP9, MB21D2, MCF2, MEIS2, MELK, MESP1, MGST1, MITF, MLANA, MMP1, MMP10, MMP7, MNS1, MRAS, MSANTD3-TMEFF1, MTTP, MYOC, NELL2, NEXMIF, NLRP10, NMNAT2, NOS1, NOS2, NREP, NTN4, NTRK2, NUDT4, NUPR1, OAF, OASL, OR7A10, OSMR, P3H2, PACSIN1, PARD6B, PCDH20, PDE4B, PDE8B, PDGFC, PDGFD, PDZK1, PHLDA1, PIGR, PIP5K1B, PLA2G1B, PLCE1, PLPP4, PMP22, POFUT2, POU2AF2, PRICKLE2, PRKCE, PRKD1, PROCR, PROSER2, PRXL2C, PTGER4, PTGS1, PTN, QPCT, RAB32, RAI14, RARRES1, RASGEF1B, RASGRP1, RASSF9, RBM24, RBP1, RBP4, REEP1, RERG, RERGL, RFLNA, RGS16, RGS7BP, RHOBTB1, RHOBTB3, RHOF, RRAGD, RRM2, RTL5, RTN4RL1, S100A2, SAA1, SAA2, SAA4, SACS, SAMD5, SAP30, SCHIP1, SCN4B, SCNN1G, SCRG1, SCUBE2, SEMA3C, SEMA4F, SFTA2, SGPP2, SH2B3, SH3BP5, SHCBP1, SHISAL1, SKA1, SLAIN1, SLAMF7, SLC16A10, SLC16A14, SLC1A1, SLC1A4, SLC22A4, SLC2A14, SLC40A1, SLC4A4, SLC5A1, SLC7A11, SLC7A2, SLCO2A1, SLIT2, SMCO4, SMKR1, SMOX, SNCA, SNX31, SOCS2, SPAG8, SPARCL1, SPATA19, SPINK2, SPINK8, SPNS2, SPON1, SPTBN5, ST3GAL3, STXBP6, SULF1, SUSD5, SYBU, SYNPO, SYNPR, TFPI2, TGM2, TLR6, TMEM158, TMEM263, TMEM38B, TMEM64, TMPRSS2, TMSB15B, TRIL, TRIM43, TRIML2, TRO, TSHZ2, TSHZ3, TSKS, TSPAN18, TUBB2B, TYR, TYRP1, UAP1L1, UST, VEGFC, XAGE2, ZBTB26, ZDHHC2, ZIM3, ZNF239, ZNF391, ZNF408, ZNF469, ZNF473, ZNF483, ZNF703

Column: JCMM-28-e70079-s003.txt--factor
Genes (203): AFF1, AGO1, AR, ATF1, ATF3, BANF1, BCL3, BCL6, BCOR, BHLHE40, BMI1, BRD2, BRD4, CBFB, CBX5, CDK8, CDK9, CEBPB, CREB1, CREB3, CREBBP, CTBP2, CTCF, CTCFL, DDX5, DUX4, E2F1, E2F7, EBF3, EGR1, EGR2, EGR3, ELF1, ELF3, ELL2, EOMES, EP300, EP400, ERG, ESR1, ETS1, ETV1, ETV4, EZH2, FLI1, FOS, FOXA1, FOXA2, FOXM1, FOXP1, GABPA, GATA1, GATA2, GATA3, GATA4, GATAD1, GLIS1, GLIS2, GRHL3, GTF2F1, H2AZ1, H3-3A, HDAC1, HDAC2, HNF1B, HSF1, IKZF1, IKZF2, INO80, INTS11, IRF4, IRF5, JARID2, JMJD1C, JUN, JUND, KDM2B, KDM4A, KDM4C, KDM5C, KLF1, KLF5, KLF8, KMT2A, LARP7, LMO2, MAFF, MAFG, MAX, MAZ, MED1, MED12, MEF2B, MITF, MLLT1, MRTFB, MTA2, MTA3, MYB, MYC, MYCN, NANOG, NCOR1, NFE2, NFE2L2, NFRKB, NIPBL, NR1H2, NR1H3, NR2F1, NR2F6, NRF1, PAX5, PHF8, PHIP, PKNOX1, PML, POLR2A, POU2F2, POU3F2, PPARG, PRDM1, PRDM10, PROX1, RAD21, RB1, RBBP5, RBPJ, RCOR1, REL, RELA, REPIN1, REST, RFX5, RNF2, RPE, RUNX1, RUNX2, RUNX3, SCRT2, SETDB1, SIN3A, SIRT1, SMAD1, SMARCA4, SMARCC1, SMARCE1, SMC1A, SMC3, SNAI2, SOX13, SOX4, SP1, SP2, SPI1, SPIB, SRF, SS18, SSRP1, STAG1, STAT3, STAT4, TAF1, TAL1, TCF12, TCF4, TCF7, TCF7L1, TCOF1, TET2, TFAP2A, TFAP2C, TOP2B, TP53, TRAF7, TRIM22, TRIM24, TRIM28, UHRF2, USF1, USF2, WDR5, XRN2, YY1, ZBED1, ZBTB26, ZBTB40, ZBTB48, ZBTB7A, ZEB2, ZFX, ZNF101, ZNF143, ZNF24, ZNF26, ZNF384, ZNF391, ZNF467, ZNF518A, ZNF589, ZNF682, ZNF770, ZNF793
